Paper: PMC13646509 (part 1 of 2)
Source: Rummagene, which extracts columns of genes from supplementary tables. Genes are given as human symbols even where the study used another organism, and not in the table's order.

Column: CAS-9999-0-s006.xls-II_INTERFERON_RESPONSIVE_30GENE-Unnamed_2
Genes (24): IFNG APOBEC3G AACS ADAM28 ARG1 ACSL4 ABR ADRB2 ABCA5 APOL1 ADAR ACAA1 IFI16 ABCE1 ACOX1 AKT1 ACOD1 CIITA ABCA7 CISH ABCC5 B2M HPX IFNA1

Column: CAS-9999-0-s006.xls-II_INTERFERON_RESPONSIVE_30GENE-Unnamed_3
Genes (25): CAMK2A ACADVL ARG1 IFNGR1 ADH4 ADM ACTN4 ADAT2 APOL6 APOBEC3G ACTG1 ABHD11 ELP2 APOL2 AFG2A ALOX5AP ACTR1B IFNA10 IRGM ABHD15 ABCG2 CDC37 BAZ1A IFI27 CXCL10

Column: CAS-9999-0-s006.xls-II_INTERFERON_RESPONSIVE_30GENE-Unnamed_4
Genes (27): ACTR8 IFNGR2 ARID5B ACE AZI2 ABLIM2 IFNA13 AGPAT3 DNAJA3 AGO3 BST2 IFI30 ABI3 CXCL9 AGO1 ACTR2 CAMK2B ADGRE5 APOL3 ADAM17 AMACR ADORA2A APOF IFNG CIITA BRD3 MED1

Column: CAS-9999-0-s006.xls-II_INTERFERON_RESPONSIVE_30GENE-Unnamed_5
Genes (27): ACOT9 CACTIN JAK1 NLRC5 APOL4 IFI44 ACTR3 ADORA2B AGFG1 BST2 ADPRH ADRM1 ASPSCR1 ABRAXAS1 AGPAT5 AKAP13 IFNA14 CAMK2D IFNGR1 CASP1 HPX CALCRL ABTB1 ARL4A DNAJA3 CYBB ALDH9A1

Column: CAS-9999-0-s006.xls-II_INTERFERON_RESPONSIVE_30GENE-Unnamed_6
Genes (27): IFNA16 ANG IRGM IFIT2 HCK AK2 ACOT11 AUTS2 AGK ADAMTS13 CCL8 EIF2AK2 EVI2A ATP6V0E2 AGPAT3 ATP6V0A4 PARP9 ACIN1 AFF2 ANKDD1A JAK1 CMTR1 AEN CAMK2G CDC37 JAK2 ACTN4

Column: CAS-9999-0-s006.xls-II_INTERFERON_RESPONSIVE_30GENE-Unnamed_7
Genes (28): CIITA CASP1 MAPK1 TXK ACTC1 APIP CXCL10 CD44 IFITM1 ANKS1A JAK2 IFNA17 BATF2 BTNL9 AFG3L2 AIF1 PIAS1 HPX B2M EIF2AK2 MED1 AHNAK ACSBG1 GBP1 FCGR2B AGO4 APPBP2 AOC2

Column: CAS-9999-0-s006.xls-II_INTERFERON_RESPONSIVE_30GENE-Unnamed_8
Genes (27): AQP4 CIITA IFNG BANK1 MAPK3 H4C14 PTPN1 AP2B1 AP1B1 IFNA2 ARHGAP25 NLRC5 CNOT7 CYTH1 BST2 ARL13B ACVR1B ADGRG3 FCGR3A AIM2 PLA2G2A IFITM3 C3orf85 CBL ERG ANKRD61 ARFIP2

Column: CAS-9999-0-s006.xls-II_INTERFERON_RESPONSIVE_30GENE-Unnamed_9
Genes (27): IFNGR1 APPL2 EIF2AK2 PTPRU APOH NR1H2 CEBPB BATF2 ARL5B CR2 CCDC170 RAF1 HLA-B ARHGAP19 GOT1 C1S PTPN11 IFI30 IFNA21 FCGR1A ARG1 APTX AKIRIN2 ARHGEF39 ADORA2B ARG2 ADD3

Column: CAS-9999-0-s006.xls-II_INTERFERON_RESPONSIVE_30GENE-Unnamed_10
Genes (25): ICAM1 BPGM CREBBP ARL3 ARPC1A ASS1 AFF2 APPL2 AQP9 REG1A IFI35 IFNB1 ATF3 ADGRG5 IFNGR2 CDC14B ATG16L2 GPR65 NR1H3 PTPN2 CASP1 ALCAM GBP1 DCST1 IFNA4

Column: CAS-9999-0-s006.xls-II_INTERFERON_RESPONSIVE_30GENE-Unnamed_11
Genes (27): STAT1 CKB BST2 ARPC5L GBP1 ADPRH CRKL PTPN6 ARHGAP19 OTOP1 IRF1 ARHGEF9 ARMC9 DNAJA3 CALM1 IFNA5 GBP2 CD274 IFRD1 IFI6 ASPM ATG16L2 BACH1 ANXA2 HPGD AGFG2 IFI44

Column: CAS-9999-0-s006.xls-II_INTERFERON_RESPONSIVE_30GENE-Unnamed_12
Genes (27): BTG1 EIF4E2 PARP14 IFI44L ATF5 GCH1 ASTE1 APOBEC3D AMACR IFNA6 SOCS1 DAPK1 IFIT2 IRF1 CALCOCO2 CAMK2A ATXN7 ASB8 GBP2 AGGF1 IFI27 ASRGL1 CD74 CRLS1 IRGM BAIAP2 ARIH2

Column: CAS-9999-0-s006.xls-II_INTERFERON_RESPONSIVE_30GENE-Unnamed_13
Genes (26): CEACAM1 APOBEC3F IRF3 GMPR AKIRIN1 DAAM1 ATXN10 IFNA7 EP300 SOCS3 BABAM1 ATF6B ATP5F1A CASP1 AMER1 IFI6 GBP3 CALM1 PARP9 ATP5IF1 C1R BAX BAG3 JAK1 EPG5 IFNA2

Column: CAS-9999-0-s006.xls-II_INTERFERON_RESPONSIVE_30GENE-Unnamed_14
Genes (27): APOBEC3G STAT1 DNM1 PPARG IFIT1 IRF9 CFH IFNA8 ISG15 HLA-F BAIAP2 BHLHE41 CAMK2A AUNIP ATXN10 JAK2 CCL2 GBP4 IFNG ALG1 FADD AVPI1 IFNB1 BDKRB1 ATP10A C1S ANO10

Column: CAS-9999-0-s006.xls-II_INTERFERON_RESPONSIVE_30GENE-Unnamed_15
Genes (25): ALPK2 IDO1 ESM1 ATP1B3 BLCAP IFIT3 ISG15 IFNG KCNT2 IFNGR1 PTPN2 BTG2 ARF3 CCL3 SUMO1 CASP1 GIGYF2 BBS4 ATXN7L1 CX3CL1 CARS1 MED1 APPL2 BBS10 GBP5

Column: CAS-9999-0-s006.xls-II_INTERFERON_RESPONSIVE_30GENE-Unnamed_16
Genes (25): BBS12 IRF9 KLRB1 IL1B CBR3 ARHGAP31 EXPH5 GPR108 GBP6 IFI27 CCL5 CASP3 ANO8 ISG20 BMP2K NLRC5 AQP3 B3GNT5 BUB3 BST2 CXCL10 TXK CCL2 CABYR IFNGR1

Column: CAS-9999-0-s006.xls-II_INTERFERON_RESPONSIVE_30GENE-Unnamed_17
Genes (24): ARHGAP35 IRF1 BNC2 CCL3 B4GALT5 HCK ARHGAP31 NR1H2 MX1 C1orf159 ISG15 GBP7 IFNGR2 BCL2L14 CCDC122 APTX CXCL11 KMO FADS1 CATSPERD CCL4 IFI30 CD200 CASP4

Column: CAS-9999-0-s006.xls-II_INTERFERON_RESPONSIVE_30GENE-Unnamed_18
Genes (25): IL27 ARHGEF12 CASP7 ARMCX2 HDAC4 CCL5 B9D2 CCR8 BNIP3L IRF9 HLA-A CCDC34 CALM3 CD47 LY6E NR1H3 FAM169A IL1B IFI35 ARAF CXCL9 MX2 MOXD1 CCDC9 BRIP1

Column: CAS-9999-0-s006.xls-II_INTERFERON_RESPONSIVE_30GENE-Unnamed_19
Genes (24): HLA-B ASCC3 GABPB2 IRF1 CAPG BRMS1L CD274 BRD8 MORC3 ARID5B CASP8 CD200 CCNL1 CD58 CCDC88A BCR ARF1 JAK1 OTOP1 OAS1 MS4A4A DDX60 IFI44 HPX

Column: CAS-9999-0-s006.xls-II_INTERFERON_RESPONSIVE_30GENE-Unnamed_20
Genes (24): OAS2 NNMT HLA-C IFI44L CCNL2 MX1 IFI27 ATP6V1B1 PARP14 CACNA1I ARL6IP1 CCNI JAK2 CD40 CCHCR1 ARHGEF9 GRB10 CD69 BFAR CDC37 DTX3L IRF2 CCL2 CA8

Column: CAS-9999-0-s006.xls-II_INTERFERON_RESPONSIVE_30GENE-Unnamed_21
Genes (25): OAS3 CDC42 CACNA1H IFI6 PARP9 STAT1 IRF4 PLA2G2A CD274 MAP2K1 CDK11B IFIH1 CCR7 HLF ATP8A2 CCL5 BSCL2 ETV7 CADM1 CD47 CCNF ARL15 HLA-DPA1 ATP6V0B OAS1

Column: CAS-9999-0-s006.xls-II_INTERFERON_RESPONSIVE_30GENE-Unnamed_22
Genes (25): ATXN1 CD247 CCL7 OASL CDC27 GBP1 IFIT2 CBFB IRF8 ARL8B PPARG CDC37L1 STAT3 CDC42EP2 IFITM1 HSDL2 C2CD5 PRAMEF10 CALML4 HLA-DPB1 OAS2 AVPI1 CDKN1A CD58 MAP3K1

Column: CAS-9999-0-s006.xls-II_INTERFERON_RESPONSIVE_30GENE-Unnamed_23
Genes (24): CAMLG CDC7 GBP3 CD74 B3GNT5 AUTS2 CDK11B CDC42EP4 CAMKK1 IRF9 SERPINA7 ARPC1B CEACAM19 RTP4 HLA-DQA1 CD274 CCDC122 MAP3K11 CD27 IFITM2 RXRA IGF2 IFIT3 PTPN2

Column: CAS-9999-0-s006.xls-II_INTERFERON_RESPONSIVE_30GENE-Unnamed_24
Genes (24): HLA-DQA2 IFIT5 BCAS3 CD52 BATF CBX1 CIITA RAF1 IFITM3 MAPK1 KANSL1 SLC12A2 CHAC1 CCDC34 CHD2 ISG15 CD38 CDC37 CARNS1 ARPC5L SP100 GIMAP7 CDR2 SP110

Column: CAS-9999-0-s006.xls-II_INTERFERON_RESPONSIVE_30GENE-Unnamed_25
Genes (24): JAK1 BMAL1 SLC38A4 CCHCR1 CLDN1 CCDC28A MAPK3 HLA-DQB1 CCDC47 GOLM1 SP110 CHKA SP100 CD55 IFNA1 BICD1 CDC42 CEP152 IL15 ASNS STAT1 CHD2 CD40 LGR5

Column: CAS-9999-0-s006.xls-II_INTERFERON_RESPONSIVE_30GENE-Unnamed_26
Genes (21): CDCA8 CCNL1 BTG1 CLK1 JAK2 CRIPTO STAT1 MLXIPL CCNI CCP110 CEP72 IFNA10 ATAD3A HLA-DQB2 IL15RA MTOR CACNB1 CHKA HLA-A CD69 CDC42EP2

Column: CAS-9999-0-s006.xls-II_INTERFERON_RESPONSIVE_30GENE-Unnamed_27
Genes (23): CCDC63 NOS2 ATP2A2 DAPK1 CD74 IFNA14 CDC42EP4 PIAS1 CD14 CDK4 IRF7 HLA-DRA CLK4 CDH10 CFAP20 TGIF1 HLA-B CCNYL1 TP53 CNGB3 CACNB2 MME TDO2

Column: CAS-9999-0-s006.xls-II_INTERFERON_RESPONSIVE_30GENE-Unnamed_28
Genes (22): CD86 ATP6V1B1 CIBAR1 TXK PIAS4 CNBP MOGAT1 DAPK3 CPEB2 CIITA CD163 CACNB3 CD163L1 CDH9 ISG15 CCT6A UBE2L6 OAS1 IFNA16 HLA-C CDKL2 HLA-DRB1

Column: CAS-9999-0-s006.xls-II_INTERFERON_RESPONSIVE_30GENE-Unnamed_29
Genes (21): NEK3 CRABP2 PRKCD CITED1 TYK2 CPEB2 CDKN1A AVIL CIT HLA-DRB3 HLA-DMA CD24 CDR2 DNAJA3 PIK3CA CD28 ISG20 CDK18 CD14 IFNA17 CALHM2

Column: CAS-9999-0-s006.xls-II_INTERFERON_RESPONSIVE_30GENE-Unnamed_30
Genes (19): CD302 EDN1 PIK3R1 IFNA2 CFB CENPB KIF5C CENPW B4GALNT2 PSMB9 NKD1 HLA-DPA1 CDC123 CD72 CREM CMAS HLA-DRB4 CLDN1 CAMTA1

Column: CAS-9999-0-s006.xls-II_INTERFERON_RESPONSIVE_30GENE-Unnamed_31
Genes (20): PRKCD CDC42BPG EPRS1 LMO2 HLA-DQA1 B4GALNT4 CFH CAPN2 CRY1 CLEC12A CNOT6 HLA-DRB5 CHL1 NR2F1 IFNA21 CRIPTO CD9 CSRP1 PTPN11 CEP152

Column: CAS-9999-0-s006.xls-II_INTERFERON_RESPONSIVE_30GENE-Unnamed_32
Genes (20): CCR4 FASLG HLA-DQB1 CSRNP1 CXCL16 CDKN2AIP CIITA CDK2AP1 IFNA4 REG1A CIRBP BAG2 CFAP20 CNN3 ONECUT2 MELK PTGES2 CXCL10 COPRS HLA-E

Column: CAS-9999-0-s006.xls-II_INTERFERON_RESPONSIVE_30GENE-Unnamed_33
Genes (20): PTPN11 CIBAR1 IFNA5 COQ7 CSRNP2 BAIAP3 PAGE4 MX1 HLA-F CYP27B1 CPA3 CLEC2D CMKLR1 SOCS1 CD99 HLA-DRB1 CYP24A1 FCAR CERK CENPK

Column: CAS-9999-0-s006.xls-II_INTERFERON_RESPONSIVE_30GENE-Unnamed_34
Genes (20): PHYHIPL HLA-DRB3 SOCS3 DAPK1 CMTR1 CYP2E1 FLNB CORO1C CDHR3 BCL2L1 HLA-G CEP128 IFNA6 CHD3 CTSL CIT PTPN2 MX2 CMPK2 CPM

Column: CAS-9999-0-s006.xls-II_INTERFERON_RESPONSIVE_30GENE-Unnamed_35
Genes (20): BOD1 PRAG1 GAPDH COX8A CEP97 HLA-DRB4 CEP164 CMTR1 CNST RAP1A CHD4 DAPK3 SPI1 CPNE3 IFNA7 MYD88 CTDSPL DGAT1 HFE CWC25

Column: CAS-9999-0-s006.xls-II_INTERFERON_RESPONSIVE_30GENE-Unnamed_36
Genes (20): STAT1 DNAJA3 CHN1 RAP1B CSTF3 CSF2RB CORO1C CHST7 BTBD10 PXYLP1 HLA-DRB5 ICAM1 DKK2 GBP1 CEP44 CRMP1 CTSS IFNA8 NMI CXCL10

Column: CAS-9999-0-s006.xls-II_INTERFERON_RESPONSIVE_30GENE-Unnamed_37
Genes (20): CUL4A CREG1 OAS1 C1orf122 IFI30 RAPGEF1 IFNAR1 DUSP16 COL6A1 GBP2 EDN1 DDX3Y CHEK1 HLA-E RHBG CTH CXCL10 CHST11 STAT2 CUX1

Column: CAS-9999-0-s006.xls-II_INTERFERON_RESPONSIVE_30GENE-Unnamed_38
Genes (20): CXCL11 CSTF3 CYP2S1 DDX5 OAS2 GBP3 EPRS1 CXXC1 DUSP4 CXCL13 IFNAR2 SLC13A3 CLDND1 CPM HSD17B11 TAP1 SMAD7 COG7 C5orf22 IFNG

Column: CAS-9999-0-s006.xls-II_INTERFERON_RESPONSIVE_30GENE-Unnamed_39
Genes (19): CXCL9 OASL DHX40 CUL4B CYP7A1 COPS5 GBP4 CBX4 IDO1 IFNB1 CYSLTR2 FASLG CRABP2 IFNGR1 CLIC1 DUSP5 SLC16A10 SOCS1 CYC1

Column: CAS-9999-0-s006.xls-II_INTERFERON_RESPONSIVE_30GENE-Unnamed_40
Genes (19): DDB1 PDZD2 STAT1 DNAI7 IFI35 COPZ1 EGR1 DCTN1 GBP5 DDX60 CYP11A1 FCAR SLC16A11 DAB2 IFNE IFNGR2 CNOT6L CRADD CCDC86

Column: CAS-9999-0-s006.xls-II_INTERFERON_RESPONSIVE_30GENE-Unnamed_41
Genes (18): FLNB DDC PLAAT4 EGR2 IRF1 IFI44L CPA3 CRB1 CRIM1 GBP6 CD164 STAT3 SLC5A6 DHX58 DARS2 IFNG DDIAS DNAJA4

Column: CAS-9999-0-s006.xls-II_INTERFERON_RESPONSIVE_30GENE-Unnamed_42
Genes (18): IFNGR1 SLC6A8 CREB3L2 DDR1 CD320 IFIH1 EIF2AK2 PLSCR1 CYB561 DHX35 DNAJB2 IRF2 DLG3 CST7 EGR3 GAPDH DDX19B GBP7

Column: CAS-9999-0-s006.xls-II_INTERFERON_RESPONSIVE_30GENE-Unnamed_43
Genes (16): CDC42EP3 DNAJC5 EHD1 DMAC2L DLG3 GSN IRF3 DGAT1 CSNK1E IFNGR2 DDX21 EIF4E3 GBP1 PML DIAPH3 IL18BP

Column: CAS-9999-0-s006.xls-II_INTERFERON_RESPONSIVE_30GENE-Unnamed_44
Genes (18): IRF4 TENM2 GBP2 DNAJC9 DNAJC1 EPSTI1 CTDSPL DEK DOT1L EIF2AK1 HCK IFNK ELP1 DBF4 DGKG IL23A PSMB8 CEBPZ

Column: CAS-9999-0-s006.xls-II_INTERFERON_RESPONSIVE_30GENE-Unnamed_45
Genes (17): DNM1L EPHB6 TMEM150C CUTA DISP1 IRF5 LAP3 CPAP HLA-DPA1 PSMB9 DUSP10 EMD GBP3 DHRS1 DNAJC2 IFNL1 FAS

Column: CAS-9999-0-s006.xls-II_INTERFERON_RESPONSIVE_30GENE-Unnamed_46
Genes (18): TNFRSF19 ERCC6 DUSP2 CXCR4 GBP4 HPX DPP4 DUSP16 IFNL2 DSCAML1 FCGR1A IRF6 CEP43 LGALS3BP DHRS4 DNAJC9 ERBB2 RABGAP1L

Column: CAS-9999-0-s006.xls-II_INTERFERON_RESPONSIVE_30GENE-Unnamed_47
Genes (18): DAB2 EAF1 CERS2 GBP5 LGALS9 EIF3A IFNL3 FANCC DNM1L DPY19L3 RBCK1 ESYT1 IRF7 TRIB2 FGL2 DIAPH2 DUSP8 IFNG

Column: CAS-9999-0-s006.xls-II_INTERFERON_RESPONSIVE_30GENE-Unnamed_48
Genes (18): IFNL4 RGL1 LIPG EHD3 EVL EGR1 IRF8 CHRNG DRAM1 DCLRE1A DIAPH3 EMB FPR1 IFNGR1 TRPM7 GBP6 ECM1 FBXW9

Column: CAS-9999-0-s006.xls-II_INTERFERON_RESPONSIVE_30GENE-Unnamed_49
Genes (18): GBP7 DYNC2I2 USP54 COMMD10 EIF4A2 IRF9 MLKL DGKA EIF4E3 ENTPD1 FGD3 RSAD2 IFNLR1 EIF3C EXO5 DNLZ GBP4 IFNGR2

Column: CAS-9999-0-s006.xls-II_INTERFERON_RESPONSIVE_30GENE-Unnamed_50
Genes (18): GCH1 FAF1 ECPAS SAMHD1 JAK1 EIF3J DIP2C MMP25 IFNW1 IL12B FGFR1 EIF5 VWCE DZIP3 EPS15 ELOVL6 COPB1 GBP6

Column: CAS-9999-0-s006.xls-II_INTERFERON_RESPONSIVE_30GENE-Unnamed_51
Genes (18): FAM168B JAK2 FLRT3 ELL2 MX1 EMB COPG1 EIF3C ZNF385B GCH1 IL12RB1 IKBKE SP100 ELAVL1 EDIL3 GPR146 EZR DNAJC9

Column: CAS-9999-0-s006.xls-II_INTERFERON_RESPONSIVE_30GENE-Unnamed_52
Genes (18): ELOVL6 EIF3M IRF1 FNIP1 ZNF703 DPM3 SP110 CRYBG2 IL10RB GPR18 F2R FAM171A1 NLRC5 GSN ERICH1 ENKUR MAPK1 ELL2

Column: CAS-9999-0-s006.xls-II_INTERFERON_RESPONSIVE_30GENE-Unnamed_53
Genes (17): IRF8 STAT1 MAPK3 EXOC6B GABRA4 FGF8 CTU2 ELOF1 ZNRF3 FADS3 OAS1 GZMA EPHX3 EPS8L1 IRAK1 DTNA HCK

Column: CAS-9999-0-s006.xls-II_INTERFERON_RESPONSIVE_30GENE-Unnamed_54
Genes (17): CYP51A1 EPB41 HLA-DPA1 ERH ERF FAH OAS2 MID1 FAS EPRS1 EIF3E GADD45B STX11 IRF1 HELZ2 FICD IRGM

Column: CAS-9999-0-s006.xls-II_INTERFERON_RESPONSIVE_30GENE-Unnamed_55
Genes (15): HPX DCUN1D4 IRF3 GIT2 HERC6 GARS1 PARP14 ERICH6 EPAS1 MT2A FAM124B ERI2 FLVCR2 TAP1 JAK1

Column: CAS-9999-0-s006.xls-II_INTERFERON_RESPONSIVE_30GENE-Unnamed_56
Genes (17): EPHB2 FOSL2 EXOSC2 PARP9 TDRD7 GPR137B FAU SIRAL2 NCAM1 JAK2 HIF1A ERLEC1 IFITM1 GRIK2 IRF7 EXOSC3 DDA1

Column: CAS-9999-0-s006.xls-II_INTERFERON_RESPONSIVE_30GENE-Unnamed_57
Genes (17): DDIT4 FAM133B GRHPR HLA-A THEMIS2 FBXO7 FABP5 PLA1A IFITM2 EXOSC7 IRGM FTH1 HNRNPH1 ESD KIF5B OAS1 EPN2

Column: CAS-9999-0-s006.xls-II_INTERFERON_RESPONSIVE_30GENE-Unnamed_58
Genes (17): FCGR2B EXOSC1 FAP EXTL2 DDX3X HLA-B EYA1 FUCA2 ISG15 OAS2 LGALS9 PLAAT4 GSTK1 IFITM3 TLR3 HNRNPH3 FAM135A

Column: CAS-9999-0-s006.xls-II_INTERFERON_RESPONSIVE_30GENE-Unnamed_59
Genes (17): PPP3CA HLA-DMA OAS3 FYN FBXL6 FBRSL1 IFNG FAM216A HGS TNFSF10 FHIP1B FAM168A HRH3 FADS2 JAK1 MED1 DHRS11

Column: CAS-9999-0-s006.xls-II_INTERFERON_RESPONSIVE_30GENE-Unnamed_60
Genes (17): GABARAPL1 HTR2C RABL3 JAK2 HTN1 FBP1 TREX1 HLA-DQA1 GGT5 IFNGR1 FAM221A MRC1 FAM76B OASL FEM1C FGD3 DLAT

Column: CAS-9999-0-s006.xls-II_INTERFERON_RESPONSIVE_30GENE-Unnamed_61
Genes (17): GMFG LSM14A DNAJA2 PIAS1 SACK1D TRIM14 HTRA4 FBXW2 RAC3 MYO1C FNBP4 ID3 HLA-DRB1 GALM IFNGR2 FKBPL FAM81A

Column: CAS-9999-0-s006.xls-II_INTERFERON_RESPONSIVE_30GENE-Unnamed_62
Genes (17): HLA-G IER2 FNIP1 PML NLRC5 DOLK RNF213 IL2 GBF1 GNA15 FYTTD1 IL12B TRIM21 FRA10AC1 FEZ2 MAVS FARP2

Column: CAS-9999-0-s006.xls-II_INTERFERON_RESPONSIVE_30GENE-Unnamed_63
Genes (17): PRKCD IFI27 GADD45A ICAM1 GGA2 IL12RB1 GNB4 FOSL2 DTX1 NOS2 FOS SAMD9L FIRRM GALE IRAK2 TRIM22 MED1

Column: CAS-9999-0-s006.xls-II_INTERFERON_RESPONSIVE_30GENE-Unnamed_64
Genes (17): SAMHD1 IDO1 FMNL2 GLE1 GIT2 IL23R TYMP EIF4A1 GPR146 NR1H2 METTL3 FOXO1 ISY1 GCFC2 FRG2B PTAFR IFI44L

Column: CAS-9999-0-s006.xls-II_INTERFERON_RESPONSIVE_30GENE-Unnamed_65
Genes (16): GLYR1 UBE2L6 GLOD4 IRF1 NR1H3 PTPN1 IFI6 GLB1 IFI27 FOXO3 HGSNAT ELAC2 ITK SEPTIN4 GMDS FRYL

Column: CAS-9999-0-s006.xls-II_INTERFERON_RESPONSIVE_30GENE-Unnamed_66
Genes (16): GMDS IRF8 IFI30 ELOVL1 PTPN11 KATNA1 GPR137C GOT2 IFIT1 OTOP1 HNRNPH3 FUT8 GPAA1 WARS1 SERPING1 MMP12

Column: CAS-9999-0-s006.xls-II_INTERFERON_RESPONSIVE_30GENE-Unnamed_67
Genes (17): XAF1 PARP14 IRGM KDM6B GPATCH2 MUL1 GCA IFI35 ENTPD7 GADD45A GPC1 HOOK2 GPR183 SLC25A28 PTPN2 GRHL1 IFIT3

Column: CAS-9999-0-s006.xls-II_INTERFERON_RESPONSIVE_30GENE-Unnamed_68
Genes (17): GCH1 PARP9 GALNT1 ZBTB20 IFITM1 PTPN6 JAK1 GSTM3 HP1BP3 GSTT2 GTF3C5 MYD88 GRAMD4 SSPN KPNA7 EPHX4 IFI44

Column: CAS-9999-0-s006.xls-II_INTERFERON_RESPONSIVE_30GENE-Unnamed_69
Genes (16): GTF2A2 IFITM3 QTMAN GPR4 GBE1 PDE12 GTF2H5 RAF1 ST8SIA4 JAK2 IFI44L NLRC5 KRT76 ERGIC1 GYG1 HPS3

Column: CAS-9999-0-s006.xls-II_INTERFERON_RESPONSIVE_30GENE-Unnamed_70
Genes (16): NR1H2 STAT1 GZMK IFIH1 HAUS7 F2RL2 IFT22 GFOD1 PIM1 HSPBAP1 GTSE1 SMAD7 KIF5B HNRNPDL KRTAP26-1 GXYLT1

Column: CAS-9999-0-s006.xls-II_INTERFERON_RESPONSIVE_30GENE-Unnamed_71
Genes (16): KYNU NR1H3 TNFSF10 IGBP1 HCCS GGA1 HAGHL FADS2 SOCS1 IFIT1 GYG1 HNRNPH1 LIF PPARG IFITM1 HEATR9

Column: CAS-9999-0-s006.xls-II_INTERFERON_RESPONSIVE_30GENE-Unnamed_72
Genes (16): FADS3 LITAF LCN10 IFNGR2 IFIT2 PTPN2 HOMER1 OAS1 HAUS3 HLA-DRB1 TRIM22 HIBCH SOCS3 HECTD3 GNPDA1 IL4R

Column: CAS-9999-0-s006.xls-II_INTERFERON_RESPONSIVE_30GENE-Unnamed_73
Genes (15): IFIT3 UBD IQCH HYOU1 OAS2 LRATD2 LGALS9 RAB20 SP100 IFIT1 GPNMB HIPK3 FAM177A1 HLCS IGF1R

Column: CAS-9999-0-s006.xls-II_INTERFERON_RESPONSIVE_30GENE-Unnamed_74
Genes (16): IFITM2 IGFBP4 IMPACT MED1 RAB43 FCER1G STAT1 LSG1 UBE2L6 HJURP IRAK3 HNRNPA1 GRAMD4 OAS3 HMGN5 IGSF9B

Column: CAS-9999-0-s006.xls-II_INTERFERON_RESPONSIVE_30GENE-Unnamed_75
Genes (16): SUMO1 IL12RB1 IFT57 IRS1 IKBKE OASL MEFV HMGA2 RAB7B IFITM3 HNRNPA3 MAL FDPS VAMP5 ISY1 HAMP

Column: CAS-9999-0-s006.xls-II_INTERFERON_RESPONSIVE_30GENE-Unnamed_76
Genes (16): IL17F MRC1 IL12RB2 HGSNAT FKBP5 IMMT ISG15 WARS1 RAF1 IFNAR2 TRIM10 OTOP1 MAP2K3 JMY HPSE IDH2

Column: CAS-9999-0-s006.xls-II_INTERFERON_RESPONSIVE_30GENE-Unnamed_77
Genes (15): IL17RE HOXD9 TRIM14 IL18RAP ILF3 FLT3LG RPL13A ISG20 MFSD2A PARP14 MYO1C IPO11 IL10RA IDH1 KATNA1

Column: CAS-9999-0-s006.xls-II_INTERFERON_RESPONSIVE_30GENE-Unnamed_78
Genes (14): IMP4 IL15 IL1R1 IDI1 ITFG1 GARS1 PARP9 IL2RB IPO5 KCNG3 NLRC5 RPS6KB1 HPRT1 TRIM17

Column: CAS-9999-0-s006.xls-II_INTERFERON_RESPONSIVE_30GENE-Unnamed_79
Genes (13): KAT7 NOS2 IL23R IL15RA TRIM2 KCNIP2 ITGB7 IQGAP1 PPARG GFER SIRPA HS3ST2 ING2

Column: CAS-9999-0-s006.xls-II_INTERFERON_RESPONSIVE_30GENE-Unnamed_80
Genes (14): KIF20A TRIM21 GFI1 SLC26A6 IL6R ITGB2 HTR2B KCMF1 IL18BP PTPN1 KDM5A ITIH4 ITGB1 NR1H2

Column: CAS-9999-0-s006.xls-II_INTERFERON_RESPONSIVE_30GENE-Unnamed_81
Genes (13): IL2RB GLMN KCNK6 HTRA1 NR1H3 KCTD13 SP100 PTPN11 KLF9 TRIM22 KDM6B ITPR3 IMMP1L

Column: CAS-9999-0-s006.xls-II_INTERFERON_RESPONSIVE_30GENE-Unnamed_82
Genes (15): NUB1 KLHL30 STAT1 KCTD5 PTPN2 TRIM25 KIFAP3 INF2 GPATCH4 KIAA0753 ITPRIPL1 IFNGR1 MS4A12 KLF4 IL4R

Column: CAS-9999-0-s006.xls-II_INTERFERON_RESPONSIVE_30GENE-Unnamed_83
Genes (15): LAP3 MYBPC3 OTOP1 KIF20B IL6 STX4 TRIM26 LIN28A INHA JOSD1 LAX1 KERA PTPN6 GRPEL2 IL1R1

Column: CAS-9999-0-s006.xls-II_INTERFERON_RESPONSIVE_30GENE-Unnamed_84
Genes (14): IL7 PARP14 MACC1 RAF1 TRIM29 MYO10 ITGA3 L2HGDH KATNAL1 STX8 KLC2 LDHA IQCC GTF2A1

Column: CAS-9999-0-s006.xls-II_INTERFERON_RESPONSIVE_30GENE-Unnamed_85
Genes (14): IRF1 RBM47 IRF4 STXBP1 MYOC LGR5 PARP9 ITGA7 LMAN1L KIF1C KLF9 HAX1 TRIM3 LBR

Column: CAS-9999-0-s006.xls-II_INTERFERON_RESPONSIVE_30GENE-Unnamed_86
Genes (14): IRF2 HESX1 RNF185 NFKBIZ STXBP2 ITGB5 KIF21A PDE12 LMBR1L LCMT1 KMT2D TRIM31 MAPK13 JAKMIP1

Column: CAS-9999-0-s006.xls-II_INTERFERON_RESPONSIVE_30GENE-Unnamed_87
Genes (15): KPTN IRF4 LUC7L3 STXBP3 KAT2B LGALS1 SAMHD1 ITPKB HMGCS1 LNX2 TRIM34 MARCHF3 PIM1 NR4A3 KLRD1
